Source: Rummagene, which extracts columns of genes from supplementary tables. Genes are given as human symbols even where the study used another organism, and not in the table's order.

Genes (9): ALDH1A3 COL3A1 HSD17B6 KCNMA1 KCNMB4 KCNN4 SDR16C5 SULF1 TDO2
Column: WJC-15-293.pdf-1-Table_1_Primer_sequences

Paper: PMC10308271
